Paper: PMC6764676
Source: Rummagene, which extracts columns of genes from supplementary tables. Genes are given as human symbols even where the study used another organism, and not in the table's order.

Column: pone.0223099.s003.xlsx-Sheet1-Diet_code; pone.0223099.s001.xlsx-Cat_dry_food-Diet_code
Caption: were available from 104 trials to calculate ME using the Hall et al equation (**S3 File**)  Metabolisable energy of dry feline diets.(XLSX)  Click here for additional data file
Genes (83): MME CD101 CD68 FCAR FUT4 CD8A CD84 ITGB3 THY1 CD72 CR1 CR2 CD99 ITGA2B CD47 ENTPD1 PLAUR CD28 CD59 CD7 FCER2 TFRC CD6 FAS ICAM1 KLRD1 LRP1 CD37 CD74 CD82 CD93 SPN CD24 CD34 CD81 CD40 CD53 B3GAT1 CD96 NCAM1 CD22 CD5 ITGB2 ITGB1 ICAM2 SLC44A1 CD70 CD58 ICAM3 CD63 CD48 CD69 CD38 CEACAM8 CD83 DPP4 CD14 CD19 CD52 PTPRC CD9 ANPEP C5AR1 CD55 ITGAV CD36 CD4 SELP CD86 ITGAE CD33 SEMA4D CD44 LILRA5 ITGB4 NT5E FCGR1A TNFRSF8 PECAM1 CD27 CD80 CD2 CD46
